Paper: PMC6967088
Gene lists read by software from the paper's tables and supplementary files (Rummagene). Names were converted to human gene symbols, whatever the organism studied; row order is not kept.

Column: 12883_2020_Article_1608.nxml--Protein
Caption: 44 PD, 14 MSA, 9 VaP, 7 PD with overlapping vascular disease (PD/VaP) and **2**  Disease-specific summary of significant different biomarkers in cerebrospinal fluidCCL28IL-8FGF-19CD40PD-L1TGF-αSCFCSF-1uPAVEGF-ACCL23CX3CL1MCP-2CXCL1DNERβ-NGF
Genes (11): DNER KITLG CX3CL1 CD274 CXCL1 CCL23 CSF1 FGF19 CCL8 CD40 CCL28

Column: 12883_2020_1608_MOESM2_ESM.docx-0-Biomarkers_in_Olink_inflammation_panel_1
Caption: the Proseek Multiplex Inflammation I panel (Olink Bioscience, Uppsala, Sweden). The Proseek kit targeted 9**2**  Additional file 2. Proteins included in the Olink inflammation panel. In bold are highlighted the proteins that were excluded because their levels in cerebrospinal fluid were lower the limit of detection in more than 35% of the samples
Genes (71): IL20RA CXCL1 NRTN CCL19 CD40 TNFSF10 OSM CCL11 TNFSF12 CCL28 CCL8 CCL20 CCL25 CXCL11 GDNF CD244 CD8A IL6 ARTN STAMBP AXIN1 IL5 IL22RA1 CCL7 NGF LIFR CSF1 TNFSF14 SLAMF1 CCL13 CST5 IL12B NTF3 TNFSF11 HGF CD274 TSLP CXCL10 CXCL9 CXCL5 CCL23 TGFA CX3CL1 CXCL6 IL17A IL10RA CD6 IFNG LIF CDCP1 CCL4 S100A12 TNFRSF11B IL7 IL17C IL10 ADA IL18 CCL2 IL13 FGF19 TNF TNFRSF9 KITLG LTA CD5 IL4 SIRT2 IL2 DNER MMP10
